Source: Rummagene, which extracts columns of genes from supplementary tables. Genes are given as human symbols even where the study used another organism, and not in the table's order.

Genes (24): ARPC2, AXL, CAV1, CAV2, CAVIN1, CD109, CD24, CD44, CDH1, EGFR, GAPDH, GAS6, MMP14, MSN, PRNP, RRAS2, SNAI1, SNAI2, SOX9, THBS1, TTF1, VIM, XBP1, ZEB1
Column: elife-66109-supp1.docx-1-Primers_for_quantitative_real-time_PCR
Caption: used as a reference gene. A complete list of primer sequences is supplied in **Supplementary file 1**  A complete list of primers for quantitative real-time PCR analysis of miRNAs

Paper: PMC8285107
